Paper: PMC2795431
Source: Rummagene, which extracts columns of genes from supplementary tables. Genes are given as human symbols even where the study used another organism, and not in the table's order.

Column: 6605411a.nxml--Unnamed_0
Genes (6): AKT1, EGFR, MGMT, PDGFRB, PTEN, VEGFA
